Gene lists read by software from the paper's tables and supplementary files (Rummagene). Names were converted to human gene symbols, whatever the organism studied; row order is not kept.

Genes (39): AKT1 ATF4 ATF6 BAK1 BAX BBC3 BCL2L11 CASP12 CASP3 CAT DDIT3 EGF EGFR GAPDH HGF HMOX1 IL10 IL22 IL6 KDR KIT KITLG MAOA MAOB MAP3K5 MAPK1 MAPK8 MET MLKL NOX1 NOX4 PDGFRB RAF1 RIPK1 RIPK3 SOD1 SOD2 STAT3 VEGFA
Column: biomolecules-15-01336.nxml-Table_1-Gene

Paper: PMC12467918
